Paper: PMC11780250
Gene lists read by software from the paper's tables and supplementary files (Rummagene). Names were converted to human gene symbols, whatever the organism studied; row order is not kept.

Column: DAD2-17-e70079-s003.pdf-1-Unnamed_6
Genes (5): ANXA1, IL17RB, SPX, TGFB3, TNFSF9

Column: DAD2-17-e70079-s001.docx-0-AGER
Genes (23): AGRP, ANGPT1, ANGPT2, ANXA1, AREG, BDNF, BST2, C1QA, CALCA, CCL1, CCL11, CCL13, CCL14, CCL15, CCL16, CCL17, CCL19, CCL2, CCL20, CCL21, CCL22, CCL23, CCL24

Column: DAD2-17-e70079-s001.docx-0-CCL25
Genes (24): CCL26, CCL27, CCL28, CCL3, CCL4, CCL5, CCL7, CCL8, CD200, CD200R1, CD27, CD274, CD276, CD3E, CD4, CD40, CD40LG, CD46, CD70, CD80, CD83, CD93, CEACAM5, CHI3L1

Column: DAD2-17-e70079-s001.docx-0-CLEC4A
Genes (24): CNTF, CRP, CSF1, CSF1R, CSF2, CSF2RB, CSF3, CSF3R, CST7, CTF1, CTLA4, CTSS, CX3CL1, CXADR, CXCL1, CXCL10, CXCL11, CXCL12, CXCL13, CXCL14, CXCL16, CXCL2, CXCL3, CXCL5

Column: DAD2-17-e70079-s001.docx-0-CXCL6
Genes (23): CXCL8, CXCL9, EGF, EPO, FASLG, FGF19, FGF2, FGF21, FGF23, FLT1, FLT3LG, FLT4, FTH1, FURIN, GDF15, GFAP, GRN, GZMA, GZMB, HAVCR1, HGF, HLA-DRA, ICAM1

Column: DAD2-17-e70079-s001.docx-0-ICOSLG
Genes (17): IFNA2, IFNB1, IFNG, IFNL1, IFNW1, IKBKG, IL10, IL10RB, IL11, IL12B, IL13, IL13RA2, IL15, IL17A, IL17B, IL17C, IL17F

Column: DAD2-17-e70079-s001.docx-0-IL-3RA
Genes (18): IL4, IL5, IL6, IL6R, IL7, IL9, IRAK4, KDR, KITLG, KLRK1, KNG1, LAMP3, LCN2, LGALS9, LIF, LILRB2, LTA, MERTK

Column: DAD2-17-e70079-s001.docx-0-MIC-A
Genes (22): MIF, MMP12, MMP3, MMP8, MMP9, MPO, MUC16, NAMPT, NCR1, NGF, NTF3, OSM, OSMR, PDCD1, PDCD1LG2, PDGFA, PDGFB, PTX3, S100A12, S100A9, SCG2, SDC1

Column: DAD2-17-e70079-s001.docx-0-SELE
Genes (23): SELP, SIRPA, SLAMF1, SPP1, TAFA5, TEK, TGFB1, THBS2, THPO, TIMP1, TLR3, TNF, TNFRSF11A, TNFRSF11B, TNFRSF13B, TNFRSF13C, TNFRSF14, TNFRSF17, TNFRSF18, TNFRSF1A, TNFRSF1B, TNFRSF21, TNFRSF4

Column: DAD2-17-e70079-s001.docx-0-TNFRSF8
Genes (19): TNFRSF8, TNFRSF9, TNFSF10, TNFSF11, TNFSF12, TNFSF13, TNFSF14, TNFSF15, TNFSF18, TNFSF4, TNFSF8, TNFSF9, TREM1, TREM2, VEGFD, VSNL1, VSTM1, WNT16, WNT7A

Column: DAD2-17-e70079-s002.docx-0-Target
Genes (15): ANXA1, CCL23, CCL5, CSF1, FGF19, FGF21, GFAP, IL16, IL17RB, LCN2, MMP8, S100A12, S100A9, TGFB3, TNFSF9
